Gene lists read by software from the paper's tables and supplementary files (Rummagene). Names were converted to human gene symbols, whatever the organism studied; row order is not kept.

Genes (6): CCND1, CCNE1, DAXX, EDN1, RB1, SKP2
Column: 41540_2023_283_MOESM1_ESM.pdf-13-and_NOT
Caption: established a Boolean model and investigated its dynamic behavior (Fig. 3a and Supplementary Tables **1**)  Supplement

Genes (32): AKT1, ARF1, CCND1, CCNE1, CDH1, CIP2A, CTNNB1, DAXX, FOXO1, FOXO3, GLI1, GSK3B, HIF1A, IGF1, IGF1R, KDR, MDM2, MEN1, MYC, NEK2, PDX1, PTEN, PTK2, PTPA, RASSF1, RB1, SNAI2, STAT3, TCEAL1, TP53, VEGFA, ZHX2
Column: 41540_2023_283_MOESM1_ESM.pdf-17-Node
Caption: established a Boolean model and investigated its dynamic behavior (Fig. 3a and Supplementary Tables **1**)  Supplement

Genes (12): AKT1, ARF1, CIP2A, ETS1, GLI1, GSK3B, IARS1, IGF1, IGF1R, NEK2, PTEN, PTPA
Column: 41540_2023_Article_283.pdf-19-Unnamed_2; 41540_2023_Article_283.pdf-19-Unnamed_4

Paper: PMC10239456
